Paper: PMC7602511
Gene lists read by software from the paper's tables and supplementary files (Rummagene). Names were converted to human gene symbols, whatever the organism studied; row order is not kept.

Column: microorganisms-08-01588.nxml--Strain_Number
Caption: fungi strains used in this study were purchased from BCCM (Brussels, Belgium) strain collections (**Table 1**)  Strains used in this study, effects of aerobic treatment of DSW on physicochemical parameters and biomass productionS1S2S3S4S5S6S7S8S9S10S11S12S13S14S15S16S17S18S19S20S21S22S23S24S25S26S27S28S29S30S31S32S33S34S35S36S37
Genes (19): FAU, HTR1E, PSMD1, RPS13, RPS15, RPS16, RPS17, RPS18, RPS19, RPS20, RPS21, RPS23, RPS24, RPS25, RPS26, RPS27, RPS28, RPS29, RPS5
